Paper: PMC8798253
Gene lists read by software from the paper's tables and supplementary files (Rummagene). Names were converted to human gene symbols, whatever the organism studied; row order is not kept.

Column: tcr-09-01-262.nxml--Gene_symbol
Caption: RT-PCR Master Mix (TOYOBO, Osaka, Japan) kit with divergent primers targeting specific back-splicing site (**Table 1**)  Up and down top-10 most differential expressed circRNAs between U2OS and U2OS-R cellsBBS9IFFO1ZC3H3Y_RNA, snoU13, SNORD112, PTPRMNAV3ZNF841RUSC2SNX1FGGYSP100TRIM37TBCDERBB2IPPTTG1IPTMEM245CTBP1TRIOMAD1L1
Genes (17): BBS9 CTBP1 ERBIN FGGY IFFO1 MAD1L1 NAV3 PTTG1IP RUSC2 SNX1 SP100 TBCD TMEM245 TRIM37 TRIO ZC3H3 ZNF841
